Source: Rummagene, which extracts columns of genes from supplementary tables. Genes are given as human symbols even where the study used another organism, and not in the table's order.

Genes (10): CAT, CS, ENO1, LDHB, OPA1, PKLR, PRKN, PRX, SDHA, SOD2
Column: 12035_2024_4116_MOESM3_ESM.pdf-0-GSR

Genes (9): CAT, CS, ENO1, GAPDH, GSR, LDHB, PKLR, PRX, SOD2
Column: 12035_2024_4116_MOESM6_ESM.pdf-0-Primary

Genes (9): FIS1, MFF, MFN2, OPA1, PINK1, PRKN, SDHA, SLC25A46, TFAM
Column: 12035_2024_4116_MOESM6_ESM.pdf-1-Unnamed_1

Paper: PMC11584496
